Paper: PMC8307656
Gene lists read by software from the paper's tables and supplementary files (Rummagene). Names were converted to human gene symbols, whatever the organism studied; row order is not kept.

Column: cells-10-01628.nxml--Gene
Caption: PCR System (Applied Biosystems, Breda, The Netherlands), with the relevant predeveloped primers listed in **Table 3**  Primers and probed with designated exon boundaries18SCDKN2ACDKN1AIL-6CXCL8DCNACTA2COL1A1FN1FBLN1CTGF-β1TGM2LOXLOXL1LOXL2LOXL3LOXL4
Genes (14): ACTA2, CDKN1A, CDKN2A, COL1A1, CXCL8, DCN, FN1, IL6, LOX, LOXL1, LOXL2, LOXL3, LOXL4, TGM2
